Paper: PMC5199628
Source: Rummagene, which extracts columns of genes from supplementary tables. Genes are given as human symbols even where the study used another organism, and not in the table's order.

Column: v1.xml-Table_1-Target
Genes (6): RET, ALK, ERBB2, EGFR, BRAF, MAP2K7
